Paper: PMC3853418 (part 2 of 2)
Source: Rummagene, which extracts columns of genes from supplementary tables. Genes are given as human symbols even where the study used another organism, and not in the table's order.

Column: 1756-8935-6-34-S3.pdf-16-WDR13
Genes (45): ABCA1, AHR, ANXA4, ASCC2, ATOSA, ATP1B3, ATP6V1G1, BCAT2, BUD23, C2orf69, CBX5, DMAC1, DNAAF3, DTD2, ESPN, FAM53B, FBXW7, FSAF1, GNB4, HAUS2, HEY1, IGFBP6, INTS7, KLF4, LEP, LGALS8, MAPK13, MRI1, MST1R, PCSK7, PLXNB1, POLE3, PON2, POR, PRRX2, RAPGEFL1, SLC6A8, SLFN13, ST6GALNAC2, TBCE, TRAFD1, TYW1B, WDR81, XXYLT1, ZNF593

Column: 1756-8935-6-34-S3.pdf-17-S100P
Genes (42): ARMC10, ATF2, BLMH, CABLES2, CCDC136, CCDC24, CD14, CDC14B, CIB2, CPSF1, CRLF3, FBXO32, FLOT2, GDPD5, HOXC13, HSD17B14, IBTK, LRP5, MAP3K11, MXRA7, MYO18A, NTAQ1, PLEKHA2, PSIP1, RAB11FIP1, RAB28, RPIA, SCCPDH, SEC61A2, SF3B2, SLC47A1, SLC7A4, SLC9D1, SNX3, STEAP1, SUN2, TBC1D16, TMEM33, TRIM6, TRMT112, ZNF343, ZNF816

Column: 1756-8935-6-34-S3.pdf-17-C14orf132
Genes (41): ACAP2, ADAT1, AIRE, AKR1B10, CCDC146, CHMP4A, DIP2B, DNAJC25, FABP5, FBXO31, FOXL2NB, GIGYF2, GNAI1, HIP1, IL10, INPP5E, LAMB3, LUZP1, MRPS2, N4BP2, NAGK, NUBPL, OAF, PALB2, PAQR4, PIP4K2B, PLAAT4, POLR2A, PPP1R10, RANBP10, RBM34, RFX5, S1PR5, SLC25A46, STK36, TDG, TMEM267, TMPRSS11D, TTF1, ZFPM1, ZNF589

Column: 1756-8935-6-34-S3.pdf-18-MED28
Genes (42): AP4E1, ASAH1, CAPZA2, CCDC86, CHRNB1, CLCF1, CMIP, CNOT7, COBL, ELOVL1, ESRRA, FAM222B, FOXM1, GADD45B, GNB2, GPR161, HSD17B2, LEPROTL1, LRP3, LRRC38, MANF, MICALL1, MKRN1, MRPL15, NUAK1, NUP54, PIGU, PLAC1, PPP1R3C, PRDX4, RDM1, RELA, SLC20A1, SLC2A12, SLCO4A1, SYDE1, TFAP2A, TGFBI, TMEM177, TRIOBP, VCX3B, ZFP82

Column: 1756-8935-6-34-S3.pdf-18-CREB1
Genes (41): ACE2, CASK, CHM, CYP2J2, DAPP1, DOLPP1, DUOXA1, FCSK, FGF11, GTF2B, HERC5, HLA-C, HOXD1, HSPA4L, IL17D, INIP, IRF3, LYPLAL1, MAP1LC3B, MC1R, MCL1, MRPL20, MRPL34, NAGPA, NRP1, PARP9, PES1, PMVK, REEP1, RNASEL, RSRP1, RTKN, S100A2, SPHK2, SPSB1, SRSF5, STXBP3, TBL2, WDR12, WDR19, WDR47

Column: 1756-8935-6-34-S3.pdf-19-PDDC1
Genes (43): ACSS2, ACTR1B, ADARB1, ANKRD6, CEP135, CRISPLD2, CTHRC1, EDEM2, EIF5A2, FASTK, FCMR, GRAMD1A, ITCH, ITFG2, MAPK3, MBNL2, MCFD2, MIF4GD, NAIF1, NBPF20, NELL2, NLK, NSMAF, OSBPL5, OSTM1, PPP1CA, PPP1R21, PPP2CB, RAI14, RHOA, RHOQ, RIC8A, RIMKLB, SAAL1, SBF1, SNX15, SPAG5, UPK2, VEGFC, ZDHHC24, ZMYND11, ZNF614, ZNF615

Column: 1756-8935-6-34-S3.pdf-19-COPZ2
Genes (43): AP4B1, ARHGEF4, ATG12, BAK1, BLOC1S6, CCNE1, CLIP2, CLSTN1, CNDP2, CTSH, DDX19A, FAM174A, FEM1A, GALNT14, GALNT5, GOLGA8B, HJURP, HLA-E, HP1BP3, IFNE, LMCD1, MCM8, MED27, MEIS1, MOB3C, MPZL2, MRPS21, N4BP1, OXLD1, PCSK9, PHF14, PRXL2A, PSMC4, SERPINE2, SKIC3, SLF1, SPRR2E, SRP19, THAP11, TRAPPC2L, TXNDC17, WDR90, YRDC

Column: 1756-8935-6-34-S3.pdf-20-CORO6
Genes (43): AATF, AHNAK, ARF5, ARSD, ASXL1, BEX5, CDCA5, CPOX, CTSL, CYP4V2, DENND5A, EIF1AX, FAM184A, IFRD2, LYN, MBP, MTMR12, NAP1L1, PACSIN2, PCID2, PGBD5, PHC1, PHLDA1, PLK2, PLOD2, PPAT, PPIA, PPP6R3, PSMD11, QDPR, RANGAP1, RPL22L1, SERGEF, SLC29A1, SLC9A8, SNRNP200, ST3GAL4, SUZ12, TMEM147, TMEM184B, TXK, ZFP64, ZNF626

Column: 1756-8935-6-34-S3.pdf-20-FCAR
Genes (43): ABCC1, ABITRAM, ACADVL, ANKRD30B, ARB2A, ATP1A1, ATP6V0A1, CD9, CFAP418, COTL1, CRYAB, CYP27B1, DCTN5, DHRS4, FAM156A, FAM171A1, FAM217B, FUT2, GALNT3, HEATR3, IFI16, JAG1, KRCC1, LAMA3, MED31, MFNG, MPHOSPH8, MRPL57, MYOM2, NOMO2, NT5DC2, ORC1, PLA2G4B, PPDPF, PSMD3, PTGR2, SERBP1, SPEN, STK11IP, TRIM29, TSR1, WLS, ZNF430

Column: 1756-8935-6-34-S3.pdf-21-PECI
Genes (41): ADAM10, AKAP12, ANTXR1, ARNT2, ASS1, ATXN10, BHLHE40, BRD9, C1orf21, CCDC25, CKAP2L, CLP1, DAPK1, EVA1A, FRS3, H4C3, HNRNPUL2, IER3, IPO7, LRTOMT, MTERF3, NEK6, NUDT9, OTUB1, PIN4, POLDIP2, PTPN11, PTPN20, RAB22A, RASSF7, SBF2, SDC4, SDF2, SERINC2, SPATC1L, STAU1, TMEM8B, TRIM8, TRIP13, TSPAN17, VMA12

Column: 1756-8935-6-34-S3.pdf-21-NDEL1
Genes (40): ACYP2, ALDH4A1, ARID5B, BBS4, BCKDHA, BTN3A3, CDK20, CIART, DRC9, EFHC1, EIF4H, FASTKD1, FLAD1, FURIN, GPR37, HSH2D, KLK8, KRT19, LYPD1, LZTS2, MCU, MID1IP1, MTERF1, NDUFA7, NEFL, PPWD1, SFN, SNAPC5, SRM, STOX2, THOP1, TICAM2, TM4SF1, TMEM60, TNFRSF12A, TNFRSF25, TOP3B, TTC4, VSIR, YJU2B

Column: 1756-8935-6-34-S3.pdf-22-SPTLC3
Genes (43): ABCB10, ACAA2, ALG9, ANXA8L1, ARID3B, ARMCX1, ATG5, CREB3L2, CXXC5, CYB5R4, DNAL4, DYNLRB1, ERAL1, GDF15, GNAI2, HOXA5, KCTD6, KDSR, MCOLN3, MRGBP, NIPSNAP2, OOEP, PALS1, PIGS, PTP4A1, PYROXD2, RAB5C, RCE1, SLC25A22, SNCG, SOD1, TAGLN2, TCHH, TINAGL1, TMEM115, TRIOBP, VAMP4, VAMP5, VPS37A, VTI1B, WWC3, ZFPL1, ZNF347

Column: 1756-8935-6-34-S3.pdf-22-TUG1
Genes (43): AGA, ATL1, CXCL14, DHX38, DNAJC28, DUSP23, EIF4G3, ERMP1, FAM81A, GOLPH3L, H1-0, HEATR5A, IL18R1, INO80D, LMLN, LRP1B, METTL22, MICU2, MRPL50, MRPS10, NQO2, PDSS1, POLR3E, POLR3G, PRKAB2, PSMB2, RAB2B, RAPGEF5, RIGI, RIPK1, RNF7, RPA2, SIL1, SLC12A2, SLC22A23, SLC7A11, TLE5, TMEM208, TMEM250, TRIM2, WDR36, ZBTB33, ZFYVE26

Column: 1756-8935-6-34-S3.pdf-23-CHMP4B
Genes (46): ABTB1, ANXA8, ASAP3, ATG2A, ATP7B, B3GAT3, BCAR3, CALHM2, CLPTM1, CTNNBIP1, CYB5R3, DDB1, DOK7, ERO1A, FLI1, GABBR2, HSBP1, IL13RA1, JAG2, KIAA0040, KYNU, LETM1, M1AP, MAEA, MKI67, MPRIP, MRPS28, NLGN2, PAX6, PC, PLAGL2, PMPCB, PPP2R5C, RBM47, RP1L1, SLC35B4, SLC35F5, SNCAIP, SUGCT, TEX264, TM4SF19, TMX2, TNFRSF1A, TRAM1, UNC50, ZMIZ2

Column: 1756-8935-6-34-S3.pdf-23-MNT
Genes (42): AGPAT2, ARMC5, ATP2B4, CASP1, CEP164, COMMD4, DCTPP1, DDX56, DNAJC17, DOLK, EHD4, ENDOD1, ENTR1, FAHD1, GPER1, ISG20L2, KDM5B, LILRB1, LRRC8C, MED26, METTL25, MPHOSPH10, MRPL32, NOMO1, NOP16, PCDHB9, PIERCE1, PNKP, POM121C, POU3F1, RABGAP1L, RAX2, S100A3, SNAPC4, SOWAHC, ST6GAL1, TP53BP1, TRPC1, VAV2, XPNPEP3, ZFP36, ZZZ3

Column: 1756-8935-6-34-S3.pdf-24-dJ341D10_1
Genes (45): ADGRG6, B3GLCT, BPNT2, CAMK2N1, CGRRF1, CHAF1B, CNPY3, CTPS2, CUEDC1, DCUN1D4, DIS3L, DKK3, EIF3D, EIF3L, EPHX4, ERLIN1, FAM107B, FAM181B, FARP1, GRPEL1, HCAR1, ILK, LMBRD1, LRPAP1, MAN1A1, MPDZ, OTULINL, PAAF1, PKP4, PRDX3, RNF39, RNFT2, SFMBT1, SLC46A1, SNRPB, SRP72, TFPI2, TMEM125, TSG101, TYRO3, UBQLN4, WFS1, ZNF337, ZNF777, ZYG11B

Column: 1756-8935-6-34-S3.pdf-24-PCF11
Genes (42): ACTRT3, AIRIM, ANKRD11, ASNSD1, BAZ1B, BSG, CDIP1, CDK5RAP3, CEP85, COX20, COX7B, CSNK1A1, DHRS7B, EFNB2, ELMO3, ENTPD7, ERI2, F12, GRN, IDS, KLHL24, LRRC28, MED29, MFSD6, NUDC, PDE4C, PPIG, SHCBP1, SLC16A3, SLC6A15, SMARCA1, SPTBN1, STXBP2, TMEM248, TNFAIP8, TNFSF14, TOR1B, TSPAN1, TYW2, U2AF2, UQCR10, VMP1

Column: 1756-8935-6-34-S3.pdf-25-CSAG3
Genes (42): ANKRD54, BRI3, BRWD1, BST1, CAV2, CD276, CHN1, CKAP5, COL5A1, CYREN, DUSP14, EEF1G, EIF4ENIF1, FNTB, GANAB, GSDMC, GYG2, HLA-DMA, KIF13B, KLHL29, LIMS2, LPCAT3, LY6E, MRPS33, PGAP6, PNPLA4, PPP2R2A, PSMG4, PTPMT1, RBM12B, RPUSD3, SLC66A2, SMAP1, SNX14, SPAG1, SRGAP1, TBPL1, TRIM44, USP6NL, ZNF329, ZNF385B, ZNF559

Column: 1756-8935-6-34-S3.pdf-25-CHMP1A
Genes (43): AMACR, ANKH, ARPC5L, ATM, BAIAP2, CCDC14, CCNL1, CD70, CDT1, CELSR2, CES2, CLBA1, CLCA4, CNTRL, COL27A1, COL4A6, ESYT1, EWSR1, FBXL16, FETUB, GLMN, IPO13, MAOB, MFSD1, MIGA2, NCBP2, NIPAL3, NTMT1, PITX1, PNPT1, PSMB8, RNASEH2A, SDCBP2, STAT6, SUOX, TANC2, TAP1, TCN2, THG1L, TMEM208, TRAPPC8, TUBA4A, ZMIZ1

Column: 1756-8935-6-34-S3.pdf-26-FYN
Genes (47): AKR1B1, ANXA11, CDCA7L, CLCN4, COXFA4L3, CXCL2, DENND10, DNAJC4, FBXO7, FIBP, FLII, GATA2, GFI1, GLO1, GSDMA, H2AZ2, HMGB2, IFT52, KLC1, LYAR, MAP7, MARCKS, MPST, MRPL48, MTHFD1L, NFKBIE, OSER1, PDIA5, PLSCR4, PRPS2, PTOV1, PVR, RAB8B, RGS17, RP9, RWDD1, ST7, TBC1D14, TMEM106C, TMEM258, TNIP2, TOR1AIP2, UEVLD, USP46, WWP1, YES1, ZNF671

Column: 1756-8935-6-34-S3.pdf-26-TTLL12
Genes (36): ALPL, ANKUB1, B3GALNT2, CCDC112, CSF2RA, DBT, DYNC2LI1, ECPAS, FRAT2, FUOM, GABRE, GGPS1, GUSB, HACL1, IFI27, IRAG2, KRT24, LIMK2, MAFB, MARK1, PRICKLE1, PUS3, RAB36, RALGDS, RGS2, SDE2, SLC7A8, SMIM12, SNRNP25, STAC, SWI5, TCFL5, TMEM87A, TYK2, ZNF830, ZSWIM7

Column: 1756-8935-6-34-S3.pdf-27-PLCB4
Genes (46): AP1S1, ARIH2, CD81, CFL1, CUL1, CYB561A3, DHRS7, EIF6, ERI1, EZR, FAH, FLYWCH2, GAK, GOLM1, ICMT, IL6, JPH2, LOX, MYL9, NAP1L5, PDIA4, PIK3CB, PLCG1, PLCXD1, PODXL, PPM1H, PRMT2, RAB2A, RAMP1, RNASEH2B, RNH1, SH2D4A, SKP2, SLC25A15, SLC35E3, SLC41A2, TAF4, TGFBR2, TMEM255A, TMEM40, TSC22D4, WDR1, WDR74, ZNF134, ZNF285, ZNF746

Column: 1756-8935-6-34-S3.pdf-27-KLK10
Genes (38): ANKLE1, CPE, DCAF12, EDAR, EPM2AIP1, FAM174C, GLS, HARS1, IGFBP3, KRT6A, LAGE3, LRRCC1, MPV17, MRPL40, PID1, PPP1R14C, PRPF4, PRSS23, RAB30, RCC1L, RPP25L, RSL1D1, SH3BGRL3, SLC16A12, SLC5A8, SP100, SRSF7, STYXL1, TATDN3, TFCP2L1, TIMM21, TMTC3, TVP23B, TYW3, ZBTB48, ZFP3, ZNF770, ZNF860

Column: 1756-8935-6-34-S3.pdf-28-CRLS1
Genes (45): ANAPC1, ANKRD39, ARFGEF1, ATRN, CDC50A, CNGB1, COMMD8, COPS7B, CSAG3, DNMT3B, DUSP10, F3, GRHL2, IER5, LSS, LY6K, MAF1, MTA1, NAV2, NBN, PAIP2, PEX2, POLR1H, PPP1R15A, PPP2R3B, PRXL2C, PSME3IP1, PTPRA, PWWP2B, REPS2, SH3BP1, SIX4, SLC25A39, SLC48A1, SND1, TAOK1, TMEM255B, TNFRSF10B, TRIML2, UBR5, USP4, ZBTB24, ZNF439, ZNHIT1, ZYX

Column: 1756-8935-6-34-S3.pdf-28-BSDC1
Genes (44): ATP6V0D1, ATXN7L2, C21orf58, CCDC32, CEBPA, CHST7, DNAJB4, ERMAP, FAM89A, FBXO28, FBXO6, GALC, GNB1L, GSTA1, HACD4, KITLG, KRIT1, LYRM7, MBTD1, MTARC1, NAPA, OGA, PIR, PRKAR1B, RADX, RAP1GDS1, REEP6, RPL7L1, RPRD2, S100A13, SGF29, SLC43A2, SLC4A5, SOCS1, TIMELESS, TMEM243, TMTC1, TNFSF15, TRIP11, UQCC4, UTP11, ZNF142, ZNF791, ZRANB2

Column: 1756-8935-6-34-S3.pdf-29-TRIP6
Genes (43): AEBP2, BCL3, CDC34, CDCA7, CTBP1, D2HGDH, DCLRE1A, FAXC, FKBP2, GID4, GMDS, HK1, ICAM2, IMPDH1, KHDC1, KLHDC9, LYPD5, MAP3K20, MDFIC, MED14, MKNK2, PCMT1, PDE6D, PHACTR3, PHF5A, PRKRIP1, PRRG1, RAB11FIP4, RNF10, RNF4, RRM2B, RSU1, SACK1D, SFT2D1, SHISAL1, SYS1, TACC1, TTI2, TTK, TWF2, UBE2F, USP12, USP9X

Column: 1756-8935-6-34-S3.pdf-29-MEF2A
Genes (42): ADIRF, CALM1, CBR3, CCM2, CCPG1, CIB1, DHDDS, DHX33, DMAC2L, DST, FAF2, FTSJ3, GBA1, GINS4, H3C10, HNRNPA2B1, IMPA2, KCTD15, MAP7D2, MTX3, NLN, NR2C2AP, PARPBP, PLP2, PPIL3, PSMB10, RTL10, RXRA, S100A11, S100A16, SELENOW, SEZ6L2, SF3B3, SLC44A1, SLC44A4, SYCE2, SYT7, TPM4, TSPYL5, VAV3, WARS1, ZNF786

Column: 1756-8935-6-34-S3.pdf-30-UBE2L3
Genes (45): ABTB3, ADSL, AGPAT5, AHCY, ARHGAP10, CALM3, CARS1, CD1D, CDCA3, CLIC4, CTIF, ENO2, FAU, GPRIN2, GPSM3, GRK5, HMBOX1, HSPH1, IFFO1, KHDC1, KIAA1549, LPIN1, MRTFA, MTMR6, NIPAL4, PAICS, PAN3, PAXIP1, PCNP, PCTP, PHB1, PHKA1, PIGF, PLEKHJ1, POP7, PREP, RBPMS2, RRP8, SCML2, SGSH, STX10, TEAD4, TM9SF3, TMEM61, XYLT2

Column: 1756-8935-6-34-S3.pdf-30-LOC732425
Genes (41): ATL1, BAZ1A, BZW2, CLIP4, DBNDD2, EEF1B2, EXOC7, EXOSC6, FASTKD2, FGFR3, GCLM, HIRIP3, LTBP4, MARF1, MORF4L2, MRPL22, NRIP1, NUDT1, PEG10, PLAA, POC5, PRPF3, PRPSAP2, PTGS1, QTRT1, RAD21, RPP40, S100A6, SH3GLB1, SHFL, SLC1A4, SMN1, SRRD, STRADA, SULT1A4, TERF2IP, TMEM203, TRIM5, TSLIG3A, UBIAD1, ZDHHC7

Column: 1756-8935-6-34-S3.pdf-31-VASN
Genes (44): AGAP1, ANAPC15, ATP6V1H, AURKA, B4GALT3, CDC26, CRYZL1, DHTKD1, DLGAP4, EGLN1, EIF2S3, EIF4EBP1, ERICH5, FEN1, FNBP1L, GPD1L, HOXC4, IPO5, ISM1, LRATD2, MAGEE1, MRFAP1, MTDH, NMNAT2, NUTF2, PABPC1L, PACS2, PAQR3, PRCP, PRKRA, RARA, SALL4, SCAF4, SIGIRR, SLC25A10, SOX7, SPIDR, SUMO3, TMEM67, UCKL1, UTP6, ZDHHC16, ZFP30, ZNF416

Column: 1756-8935-6-34-S3.pdf-31-RING1
Genes (40): AGTRAP, ALDH1A2, ARMCX5, C1orf216, CUTC, DDX28, DOCK6, ECE2, ENDOG, EPHA4, FBXW9, FKTN, FMO4, FOXL2, GPATCH4, GSAP, LHPP, LILRB3, MKNK1, MLKL, NID1, NUP214, PIAS2, PPP3CC, PPP4R3B, PSPH, PTN, RAB31, RAB3GAP2, SAFB2, SBDS, SERPINB8, SLC35E1, SURF1, THUMPD1, TRUB2, TTC14, UBN1, XPR1, ZNF524

Column: 1756-8935-6-34-S3.pdf-32-SLC9A7
Genes (41): ACSL1, ADCY6, ADIPOR1, AKAP7, BLTP3A, CCN2, CMSS1, CUX1, DIPK1A, ELP3, GBP4, GTSE1, HTRA1, KCTD9, LRP4, LSM2, MAP6D1, MAPKAPK3, MCM4, MFF, NLRP3, NPEPPS, NRBP2, NUFIP2, ORAI1, PHYH, PRPF19, PRPSAP1, PRR11, RNF149, RNF19A, RNF38, STK40, TIGD2, TMEM145, TMEM41B, TMEM51, ZC3HC1, ZFAND1, ZNF277, ZNF773

Column: 1756-8935-6-34-S3.pdf-32-KLHL13
Genes (39): ADD3, ALDH1A3, ANKLE2, ATP5IF1, ATP7A, BARD1, CLEC11A, CMTM3, CSAD, CYB5B, DRC11, EIF3K, EXOSC10, FAN1, FAT2, FER, GMPS, IFIT5, KYAT1, MCC, MSRB1, NGRN, NLRC5, NOL3, PPARGC1B, PRXL2B, PSMB7, PSMC3IP, SCAMP5, SLC25A14, SOX15, TBC1D32, TMBIM4, TOE1, TRIM21, TRIM41, ZNF30, ZNF750, ZNF79

Column: 1756-8935-6-34-S3.pdf-33-NAT10
Genes (46): ANKRD2, B3GALNT1, BOP1, C17orf75, C6orf52, CD59, DDX50, EXTL3, FAM178B, FAM216A, FBXL20, FTL, HEATR6, HOXB2, IFTAP, MAP3K7CL, MCM7, MED30, MOSPD3, MRS2, NCOA4, NTN4, PHF12, PIP4K2A, PLGRKT, PPP1CC, PUS7, RCOR2, RTN4IP1, SAC3D1, SAP30L, SAR1A, SLC37A3, SMAGP, SNX17, SPIN4, STC2, SUB1, SYVN1, TEX261, TMBIM6, TMEM256, TRPC4AP, TUT1, VPS37D, ZNF418

Column: 1756-8935-6-34-S3.pdf-33-PLA2G2D
Genes (38): AKR1D1, APOBEC3B, B2M, BLVRB, BMP2, BMPR2, C5orf15, CCDC191, CLCN7, CSTF2T, DUOX1, DYNC1H1, EIF3J, ELF1, FEM1C, FKBP10, HAT1, HDAC1, HECTD4, IER5L, LIN52, LRIG3, MGA, MYC, NMRAL1, NOL8, NOLC1, NOP16, NTN1, ORC2, SEMA5A, SLC6A2, SPTLC1, TMEM126A, WASF3, YDJC, ZBED5, ZCCHC14

Column: 1756-8935-6-34-S3.pdf-34-GRINA
Genes (47): ADORA2B, ANKRD13A, ATOX1, ATP6V1E2, BRAF, BUB1, CCNQ, CCT4, CD151, COA1, CSNK2B, CTDSP2, CXADR, DSE, DYNLL2, EXOC4, GMEB2, GNG10, GSTZ1, HEG1, ITGA2, KIFBP, LEMD2, MEGF6, MIA, NIPA1, NUDT22, NUFIP1, PFKP, PKD2, PRDX6, PRSS22, RBIS, RNF138, SCGB1A1, SEC62, SINHCAF, SLC41A3, STK26, TBC1D19, TFG, TIMM9, TRAPPC2, UGT8, UVSSA, ZFAND3, ZNF217

Column: 1756-8935-6-34-S3.pdf-34-C11orf85
Genes (40): ABHD6, ADAR, BABAM1, BAX, BOLA2, COX10, CWF19L2, DBR1, ELAC2, FBXO46, FZD8, GORASP2, ITGA6, ITGAV, KARS1, KHDC4, KIZ, LARGE2, LRIG2, MAPDA, MIS12, MOCOS, NUP62, OXSM, PARP14, PITX2, PSMD12, PYCR1, RPUSD1, RSBN1L, SARS2, TIA1, TMC6, TRABD2A, UBA7, UBE4B, WIPI1, YEATS2, ZC3H4, ZNF311

Column: 1756-8935-6-34-S3.pdf-35-LASP1
Genes (44): AHCYL2, ANO10, API5, CCDC102A, CCS, COQ2, CTNNBL1, DCAF5, DHX16, DONSON, DPH3, ERGIC3, EVL, FEZ1, FJX1, GGCX, GLCE, GNAQ, GNL1, INTS2, MOXD1, MRPL23, NUCKS1, NUF2, PAPSS2, PDE12, PIK3C2A, RBBP4, SAA4, SMAD3, SP140, STAT4, SUCLG2, TIMP4, TPD52, TRAM2, TSC22D2, WAC, WASHC3, WSB1, YBX3, YIF1A, ZNF215, ZNF618

Column: 1756-8935-6-34-S3.pdf-35-ABCG1
Genes (42): AEN, AMDHD2, BAG2, CDC42EP4, CFAP68, CSNK1G1, EDN1, EMC1, GAS1, ITGB8, KIF21A, KLF5, KLHL12, LIPG, MAP3K5, MECOM, NIF3L1, PIK3R2, PIP4P1, PLA2G4C, PLAUR, POF1B, PPM1K, PRKX, RFWD3, RHBDD1, SLK, SNAPC3, SPCS3, SPG7, SRXN1, TFB1M, THADA, TIGAR, TMEM106B, TMEM37, TRABD, UQCRB, VPS18, VPS50, XPNPEP1, ZBTB43

Column: 1756-8935-6-34-S3.pdf-36-PTK2
Genes (44): ABCB9, ACSL5, AFAP1L1, APLP2, ARHGAP29, ARMC1, AS3MT, CDS2, CEBPB, CEP41, CHORDC1, CKAP2, COL13A1, CTAGE6, DIDO1, ERLIN2, F11R, FANCG, FUS, GPR176, KAT6A, KIF3C, LETM2, LGTN, MEN1, MYEOV, NBPF10, NPEPL1, PDZD2, PGBD1, POLR2J3, PRPF6, PTPRF, RALB, RALY, RBBP7, RPN1, SELENOK, SETD3, ST3GAL1, THOC7, TPX2, UBE2C, UBE2K

Column: 1756-8935-6-34-S3.pdf-36-HNRNPH1
Genes (43): ACTMAP, AKR1A1, CAMSAP2, DDRGK1, DNAJA3, DNAJC30, DVL3, EPRS1, FBXW10, HNRNPH1, IKBIP, IPO4, KIDINS220, LANCL2, LRRC8B, MAP3K1, MIX23, MRPS15, MSANTD4, MTMR10, NAPRT, NUCB1, PAGR1, PFKM, PIK3AP1, POP5, PRDM4, PYCR2, RARB, SIAH2, SMTN, SNRNP25, TIMM44, TOMM40L, TPMT, TRANK1, TTC23, TTF2, UBXN7, VEZT, ZNF692, ZNG1E, ZSCAN5A

Column: 1756-8935-6-34-S3.pdf-37-IL27RA
Genes (43): ACOX2, ANAPC11, ANKRD52, ARSI, COL18A1, DCAF13, DDIT4, DDX17, ESRP1, EXOSC8, FAM20B, FKBP1B, G6PC3, HTRA2, LIME1, LRRC34, MESP1, NAP1L4, NCCRP1, NCOA3, NFS1, OOEP, PDHB, PDXK, PGM3, PPP2R5E, RAB9A, SEC23A, SGPP1, SIRPA, SNX10, TCEA2, TMEM127, TRIQK, TRPV6, TTC38, VLDLR, VRK1, VWA1, ZBTB42, ZNF121, ZNF597, ZNF655

Column: 1756-8935-6-34-S3.pdf-37-LOC645135
Genes (45): ADAP1, ADGRG5, ADH7, ALG13, ALKBH7, AMY1A, ATP2A1, ATP5PB, BAG1, BCR, CCDC18, CNST, CRAMP1, CRKL, CTPS1, CYB561D1, DECR2, EVA1C, FARSA, FBXO2, FUBP1, GPR87, GTF3C1, HTR7, INPP5F, MGST2, MRM3, MTHFR, MTMR3, MTOR, MYO10, NGB, OGDHL, OS9, PSMB5, RRAGB, SELENOS, TBC1D2B, TMEM186, TNPO2, TOGARAM1, TRIM13, UBALD1, UGT1A1, YOD1

Column: 1756-8935-6-34-S3.pdf-38-GDI2
Genes (44): AP2B1, C8orf58, CABYR, CARS2, CCDC85B, CCNG1, CCNY, COX17, EPHB6, EPS15, FBXW11, FZD6, GPT2, HMMR, HSPA1L, HSPD1, IFRD1, KLHDC2, KLHL3, LSM14A, LSM8, MID2, MIMS1, MTMR4, NMI, NUDT6, PGBD3, PGRMC1, PHEX, POLR2B, PON3, RBX1, RELL1, RIMS3, SLC52A3, SPATA20, THAP12, TMEM187, TMEM9B, USPL1, UTP14C, WIPF1, ZNF281, ZNF609

Column: 1756-8935-6-34-S3.pdf-38-GEMIN6
Genes (42): ARSJ, BMP1, BRD2, BRD3OS, C9orf78, CDAN1, CELF1, CHD1, CLNS1A, CYP1A1, DECR1, ECHDC1, ETFDH, EXOSC2, F2RL1, FBXW10B, GOLGA6B, IL11, ISOC2, LMNA, LRRC56, LSR, MAPKBP1, MFAP3, MTHFSD, MYB, NIFK, OTULIN, PCMTD2, PIEZO1, PIGM, PLEKHH3, RPRD1A, RXYLT1, SETX, SLC7A6, SORD, SYF2, THBS1, TNFRSF8, UBR4, ZFAND5

Column: 1756-8935-6-34-S3.pdf-39-ABHD10
Genes (42): AGFG2, ARHGEF10, ARL6IP4, ATP5PF, CARD10, CAVIN3, CHCHD3, CKS1B, DBNDD1, DENND3, EIF1B, FBH1, FHIP2B, FKBP11, GET1, GTF2E2, HILPDA, INVS, LAPTM4B, LRP11, MAN2B2, MGAT4A, MPZL1, MYBL1, PEDS1-UBE2V1, PMM1, POLR2K, PRIM2, PROSER1, PSG7, QSOX1, REXO2, RRP7A, SGCE, SLC22A5, STK33, TMOD2, TRAPPC14, TTC9C, XRN2, ZNF772, ZNF823

Column: 1756-8935-6-34-S3.pdf-39-NDUFA8
Genes (42): APEX1, ATP6V1E1, BDKRB1, C19orf25, C5orf24, CCDC186, CD24, CEACAM1, CLIP2, DDX39A, DYRK3, FAAP24, GMIP, GNRHR, IL12RB2, KIAA0408, MAP7D1, MYO3B, NACC2, NOP58, PTK7, RABGGTB, RFC2, RHOT2, RTF1, SCNM1, SHTN1, SIGMAR1, SLC12A6, SLFN11, SPRYD4, SURF2, TAX1BP1, TCF4, TTC32, UFC1, UQCRC2, USE1, USP10, WDR59, ZNF519, ZSWIM8

Column: 1756-8935-6-34-S3.pdf-40-LOC652968
Genes (41): AASDH, AK3, ARHGEF17, BMS1, BORA, BRMS1, BTG3, CCDC74A, CEP128, CHKA, COMMD10, EIF6, FHIP2A, GINM1, LCAT, LIN7B, LRRC69, MBTPS2, MCM3AP, NDRG1, NELFE, NFU1, OSBP, PDIA6, PFDN4, PIGG, PIM1, PKP2, POPDC1, PTDSS1, RAC3, SLC37A4, SLC52A2, SPRYD7, TCF7L1, TMEM54, TOMM22, TOMM34, UBE2V2, UNG, ZNF354A

Column: 1756-8935-6-34-S3.pdf-40-LRRK1
Genes (27): BCS1L, BTF3L4, CREG2, CRYGS, CWC25, GNPTG, H4C15, HMGCR, HPGD, KIF24, MACIR, MTR, NAB2, NRDC, NSUN5, OGFOD1, PSME2, RAB8A, SDHAF1, SUPT5H, SYNE2, TMEM69, TRA2A, URB2, ZC3H18, ZNF24, ZNF532

Column: 1756-8935-6-34-S4.pdf-0-Unnamed_0
Caption: out of the 2,069 downregulated genes showed H2A.Z enrichment (Figure 3A and Additional file **4**)  Additional file 4: Table S3Genes overlapping with ChIP-seq and gene expression array  Click here for file
Genes (46): ADAP2, BIRC2, BIRC3, BLTP2, BSCL2, CCND1, CHMP2B, COPRS, COPS6, CST6, DDX43, DHCR7, DHRS13, ELOVL4, FADD, GPR137, IFT20, KCNS1, KPNA3, LTO1, MED19, MMP7, MRPL11, MRPL49, MZT1, NOA1, NT5E, PNPLA2, PPFIA1, RTTN, SH3BGRL2, SLC46A3, SSPN, SSRP1, STK3, STX3, TIMM10, TMEM123, TMEM97, UNC119, VIRMA, YAP1, ZNF22, ZNF415, ZNF433, ZNRD2

Column: 1756-8935-6-34-S4.pdf-0-Unnamed_2
Genes (22): CHURC1, CYTH1, DMAC2L, FAM217B, GINS4, HLA-F, IFI35, KIF24, PARP14, PCDHB9, PPDPF, PTGS2, RGS2, TFB1M, TMTC3, TOMM40L, TRIM13, TRIM21, TRIM5, WDR19, ZNF682, ZRANB2

Column: 1756-8935-6-34-S4.pdf-1-C7orf59
Genes (49): ANTXR1, ATF2, BPNT2, CBLL1, CDCA5, CFL1, CLP1, CPNE3, CREB3L2, DDB1, FNTB, GANAB, GRHL2, HSF2, ILK, ITFG2, LPCAT3, LY6E, LYN, MED28, MTCH2, NBN, OTUB1, PC, PCBD1, PCDHB5, PIGU, PMPCB, POLDIP2, POLR1H, PPP2R5C, RAB1B, RBM12B, RCE1, RPS19BP1, RRM2B, SF3B2, SLC25A15, SLC35B4, SLC35F5, SPATC1L, TAF4, VMA12, VPS37A, WDR74, WFS1, WWP1, ZDHHC24, ZNF615

Column: 1756-8935-6-34-S4.pdf-2-RSU1
Genes (34): AHCYL2, AURKA, BRMS1, CHCHD3, COQ2, DIDO1, DIPK1A, ERLIN2, EXOSC8, IFRD1, MAN2B2, MCM4, MEN1, MOSPD3, NCOA4, NUDT22, PCMT1, PIP4K2A, PLGRKT, POLR2B, SPIDR, SYVN1, TMEM67, TPD52, TRAPPC2, TTC9C, TUT1, UTP6, XRCC6, YIF1A, ZFAND1, ZNF277, ZNF772, ZNF773

Column: 1756-8935-6-34-S6.pdf-0-Genes
Caption: and downregulated (23 genes) more than 1.5-fold with a P value of <0.05 in LD**6**  Additional file 6: Table S5Primer sequences for RT-PCR and ChIP  Click here for file
Genes (32): AXL, BIRC2, BIRC3, CASP8, CCND1, CDKN2A, CKS2, CRIP2, CYGB, DDX43, FADD, FGF3, FLNC, FSTL1, JAK1, LAMC3, LCP1, MEN1, NKD2, NT5E, POLDIP2, PPFIA1, PROS1, SRCAP, STK3, STX1A, TERT, TMEM123, TRA2B, TRPC6, USP10, YAP1
